Paper: PMC12730261
Gene lists read by software from the paper's tables and supplementary files (Rummagene). Names were converted to human gene symbols, whatever the organism studied; row order is not kept.

Column: biomolecules-15-01688.nxml-Table_1-Gene
Genes (38): ACAN, COL12A1, SRGN, PODN, ESM1, EPYC, KERA, PODNL1, CD44, OGN, PRG4, CHAD, COL18A1, GYPC, HSPG2, BCAN, TGFBR3, OPTC, NYX, ASPN, COL15A1, VCAN, DCN, OMD, AGRN, CSPG4, BGN, SDC1, P3H1, SPOCK1, NCAN, FMOD, PTPRZ1, AMBP, ECM2, PRELP, TSKU, LUM
